Paper: PMC8387594 (part 2 of 2)
Source: Rummagene, which extracts columns of genes from supplementary tables. Genes are given as human symbols even where the study used another organism, and not in the table's order.

Column: Table_2.XLSX-Lanzhou-Gene_names; Table_2.XLSX-Jinhua-Gene_names
Caption: Click here for additional data file
Genes (888): A1BG A2M ABCG2 ABHD14B ABRACL ACACB ACAT2 ACE ACE2 ACLY ACO1 ACSL1 ACSL3 ACSL4 ACSS2 ACTA1 ACTG1 ACTN1 ACTN4 ACTR1A ACTR2 ACTR3 ADAM10 ADAM15 ADAM9 ADGRG1 ADGRG6 AFM AGRN AGT AHCY AHSG AIF1L AIMP2 AK1 AKR1A1 AKR1C1 AKR1C3 AKR7A2 ALDH1A1 ALDH1A3 ALDH1L1 ALDH7A1 ALDH9A1 ALDOA ALDOC AMBP ANG ANGPTL4 ANPEP ANXA2 APLP2 APOA1 APOA2 APOA4 APOB APOD APOE APOF APOH APP APRT ARF1 ARF4 ARF5 ARHGDIA ARHGDIB ARL6IP5 ARPC1B ARPC2 ARPC3 ARPC4 ARPC5 ARPC5L ARSA ASAH1 ASL ATIC ATP6AP1 ATP6AP2 ATRN AZGP1 B2M B3GNT7 B4GALT1 BAIAP2 BDH2 BLVRB BMP1 BPNT1 BST2 BTD BTN1A1 C16orf89 C1QB C1QC C1QTNF1 C1R C1RL C1S C3 C4BPA C4BPB C5 C6 C6orf15 C7 C8A C8B C8G C9 CA1 CA2 CAB39 CALB2 CALM2 CALML5 CALR CALU CAND1 CANT1 CAP1 CAPG CAPZA1 CAPZA2 CAPZB CARHSP1 CASP14 CAT CBR1 CCL28 CCN1 CCT2 CCT3 CCT4 CCT5 CCT6A CCT7 CCT8 CD14 CD36 CD59 CD74 CD81 CD9 CDC42 CDH1 CDSN CEL CES3 CES4A CFH CFHR1 CFI CFL1 CHI3L1 CHI3L2 CHID1 CHMP4B CHRDL2 CIB1 CIDEA CLCA4 CLIC1 CLIC4 CLTC CLU CMBL CMPK1 CNDP2 CNP COCH COL1A2 COL4A2 COL6A1 COMT CORO1B CP CPA4 CPQ CPVL CPZ CRABP1 CRABP2 CREG1 CRIM1 CRISPLD1 CRYL1 CRYZ CSF1 CSN1S1 CSN2 CSN3 CSNK1A1 CSRP1 CST1 CST2 CST3 CST4 CST6 CTBS CTSA CTSB CTSC CTSD CTSH CTSS CTSV CTSZ CUTA CX3CL1 CXCL17 CXCL2 CYB5A CYBRD1 CYP8B1 DAB2 DAG1 DARS1 DCD DCTN2 DCXR DDAH1 DEFA3 DEFB1 DES DHX30 DNAJC3 DNPH1 DPM3 DPP3 DPP7 DPYSL2 DPYSL3 DSC1 DSC2 DSG1 DSP DSTN DYNC1H1 EEF1B2 EEF1D EEF1E1 EEF1G EEF2 EFEMP1 EFNA1 EGF EHD4 EIF2S1 EIF2S3 EIF3A EIF3B EIF3I EIF3L EIF4A1 EIF4A2 EIF4E EIF4H EIF5A ELANE EML2 ENO1 EPCAM EPHA7 EPRS1 ERAP1 ERP29 ESD EZR F2 FABP3 FABP5 FAM107B FAM20A FAM3B FAM3C FARSA FARSB FASN FAT2 FBLN5 FBP1 FCGBP FDPS FGA FGB FGG FKBP4 FLNB FN1 FOLR2 FSCN1 FSTL1 FTH1 FUCA1 FUCA2 FUT6 G0S2 G6PD GALE GALK1 GALM GALNT1 GALNT2 GANAB GAPDH GBA1 GBP2 GC GCHFR GDI1 GDI2 GFPT1 GFUS GGH GGT1 GGT6 GLB1 GLG1 GLIPR2 GLOD4 GLRX GLUL GM2A GMDS GMPPA GMPPB GNA11 GNAI2 GNAQ GNB1 GNB2 GNG12 GNG5 GNPNAT1 GNPTG GNS GOLM1 GPD1 GPI GPRC5B GPRC5C GPT GPX3 GPX4 GREM2 GRN GSS GSTO1 GSTP1 GSTT2B GYG1 H3-3B H4C9 HAPLN3 HBB HBD HDC HEBP1 HEBP2 HEXA HEXB HINT1 HINT3 HLA-C HLA-DRB1 HMGB2 HNRNPA1 HNRNPA2B1 HNRNPK HNRNPM HP HPRT1 HPX HRG HSP90AA1 HSP90AB1 HSP90B1 HSPA13 HSPA1A HSPA5 HSPA6 HSPA8 HSPB1 HSPD1 HYOU1 IARS1 ICAM1 IDI1 IDUA IFI30 IGF2R IGFBP2 IGLL1 IGLL5 IL19 INHBB ISLR IST1 ITIH1 ITIH2 ITIH4 JCHAIN JUP KATNAL2 KIAA0319L KIF5B KLK5 KLK6 KLK8 KPLCE KPNB1 KPRP KRT2 LACRT LALBA LAMB2 LAMP1 LAMP2 LAP3 LARS1 LASP1 LCN1 LCN2 LCP1 LDHA LDHB LFNG LGALS3 LGALS3BP LGALS7 LGMN LOC102724971 LPL LPO LRG1 LRRC26 LSM4 LSR LSS LTA4H LTBP1 LTF LUM LY6E LY96 LYPLA1 LYPLA2 LYZ MAN1A1 MAN2A1 MAN2B1 MANBA MARCKS MARCKSL1 MATN2 MATN3 MCFD2 MDH1 MDK MELTF MFGE8 MGAT1 MIF MINPP1 MMP7 MNDA MPO MRC1 MSN MTAP MTHFD1 MUC1 MUC20 MUC4 MUC5B MVD MVP MYH9 MYL12A MYL6 MYO1C NACA NAGK NAGLU NAMPT NANS NAP1L4 NAPRT NARS1 NCCRP1 NCR3LG1 NDRG1 NDRG2 NEDD8 NEU1 NHERF1 NIBAN2 NIT2 NME1 NME1-NME2 NPC2 NPDC1 NPEPPS NPM1 NPNT NRP1 NTN4 NUCB1 NUCB2 OLA1 OLAH OLFM4 ORM1 ORM2 OS9 OSMR OSTF1 OTUB1 P4HB PA2G4 PABPC1 PADI2 PAICS PARD3B PARK7 PCBP1 PCBP2 PCOLCE2 PCSK6 PCYT2 PDCD4 PDCD6IP PDIA3 PDIA4 PDIA6 PDXK PDZK1IP1 PEA15 PEBP1 PFKL PFKM PFN1 PGAM1 PGD PGK1 PGLS PGLYRP2 PGM1 PGM2 PHGDH PIGR PIH1D1 PIK3IP1 PITPNB PKM PLA2G3 PLG PLIN2 PLIN3 PLOD1 PLPBP PLTP PNP PNPLA4 PNPLA8 PODXL PON1 PPA1 PPIA PPIB PPIC PPP1R7 PPP2CA PPP2R1A PPT1 PRCP PRDX1 PRDX2 PRDX4 PRDX5 PRDX6 PRH1 PRKCSH PROM1 PROS1 PRPS2 PRSS22 PRSS8 PRTN3 PSAP PSMA1 PSMA2 PSMA3 PSMA4 PSMA5 PSMA6 PSMA7 PSMB1 PSMB2 PSMB3 PSMB4 PSMB6 PSMB7 PSMC1 PSMC2 PSMC5 PSMC6 PSMD1 PSMD11 PSMD12 PSMD13 PSMD14 PSMD2 PSMD3 PSMD6 PSMD7 PSME1 PSME2 PTGES3 PTGR1 PTHLH PTMA PTPRF PXDN PYGB PYGL QDPR QPCT RAB10 RAB11A RAB14 RAB18 RAB1A RAB1B RAB21 RAB25 RAB2A RAB3D RAB5A RAB5B RAB5C RAB7A RAB8A RAC1 RACK1 RAD23B RALB RAN RAP1A RAP1B RARRES1 RARS1 RBP1 RBP4 RDX RHOA RNASE1 RNASE4 RNASET2 RNH1 RNPEP RPL10 RPL10A RPL11 RPL12 RPL13 RPL13A RPL14 RPL15 RPL17 RPL18 RPL18A RPL19 RPL21 RPL22 RPL23 RPL23A RPL24 RPL26 RPL27 RPL27A RPL28 RPL29 RPL3 RPL30 RPL31 RPL32 RPL34 RPL35 RPL35A RPL36 RPL36AL RPL38 RPL4 RPL5 RPL6 RPL7 RPL7A RPL8 RPL9 RPLP0 RPLP1 RPLP2 RPS10 RPS11 RPS12 RPS13 RPS14 RPS15 RPS16 RPS17 RPS18 RPS19 RPS2 RPS20 RPS21 RPS24 RPS25 RPS26 RPS27 RPS27A RPS28 RPS29 RPS3 RPS3A RPS4X RPS5 RPS6 RPS7 RPS8 RPS9 RPSA RRBP1 S100A1 S100A11 S100A12 S100A14 S100A16 S100A8 S100A9 S100B SAA1 SAA2 SAA4 SAR1A SAR1B SBSN SCARB1 SCGB2A1 SCP2 SCPEP1 SDC2 SDC4 SDCBP SDF4 SEC23B SELENBP1 SELENOP SEMA4B SERBP1 SERPINA3 SERPINA4 SERPINA5 SERPINA6 SERPINB1 SERPINC1 SERPIND1 SERPINF1 SERPINF2 SERPING1 SFN SFRP1 SHMT1 SIL1 SIRPA SLC34A2 SLC38A10 SLC3A2 SLC5A1 SLC6A14 SMPDL3A SMPDL3B SMR3B SNAP23 SND1 SOD1 SOD3 SORL1 SORT1 SOSTDC1 SPARCL1 SPINT1 SPINT2 SPP1 SPRR2A ST13 ST14 STAT5A STC1 STIP1 STOM STX3 STXBP1 STXBP2 SUGT1 SULF2 SUMF2 SYNCRIP SYNE1 SYNE2 TACSTD2 TAGLN2 TALDO1 TARS1 TBCA TC2N TCN1 TCP1 TF TGFB2 TGFBR3 TIMP1 TIMP4 TINAGL1 TKFC TKT TLN1 TLR2 TMSB10 TMSB4X TMT1A TNC TNFRSF11B TNFSF10 TNFSF13 TPI1 TPM1 TPM3 TPM4 TPP1 TPT1 TSKU TSN TSPAN6 TSPAN9 TSTD1 TTN TTR TTYH3 TUBB TUBB4B TXN TXNDC17 TXNDC5 TXNRD1 UBA1 UBA5 UBE2D3 UBE2L3 UBE2N UBE2V1 UBQLN1 UFM1 UGP2 USP14 VAT1 VCP VIM VPS25 VTN VWA1 WARS1 WDR1 WFDC2 XDH XPNPEP1 XYLT1 YBX1 YKT6 YWHAB YWHAE YWHAG YWHAH YWHAQ YWHAZ ZG16B

Column: Table_2.XLSX-Zhengzhou-Gene_names
Caption: Click here for additional data file
Genes (850): A1BG A2M AACS AARS1 ABCG2 ABHD14B ABHD5 ABRACL ACACB ACAT2 ACE ACLY ACO1 ACP1 ACSL1 ACSL3 ACSL4 ACSS2 ACTA1 ACTB ACTG1 ACTN1 ACTR1A ACTR2 ACTR3 ADAM10 ADAM15 ADAM8 ADGRG1 ADGRG6 AFM AGRN AGT AHCY AHSG AIF1L AIMP1 AIMP2 AK1 AKR1A1 AKR1C3 AKR1D1 AKR1E2 AKR7A2 ALB ALDH1A1 ALDH1A3 ALDH1L1 ALDH7A1 ALDH9A1 ALDOA ALDOC AMBP AMY2B ANG ANGPTL4 ANPEP ANXA2 APOA1 APOA2 APOA4 APOB APOD APOE APOH APOM APP APRT ARCN1 ARF1 ARF4 ARHGDIA ARHGDIB ARL6IP5 ARPC1B ARPC2 ARPC3 ARPC4 ARSA ASAH1 ASL ATIC ATOX1 ATP5F1B ATP6AP1 ATP6V1A ATP6V1B1 AZGP1 B2M B4GALT1 BDH2 BLVRB BPNT1 BSG BTD BTF3L4 BTN1A1 C16orf89 C1QTNF1 C1R C1RL C1S C3 C4BPA C5 C6 C6orf15 C7 C8B C8G C9 CA2 CALB2 CALM2 CALML5 CALR CAND1 CAP1 CAPG CAPRIN1 CAPZA1 CAPZA2 CAPZB CARHSP1 CARMIL1 CASP6 CASP7 CBR1 CCL28 CCT2 CCT3 CCT4 CCT5 CCT6A CCT7 CCT8 CD14 CD36 CD59 CD81 CD9 CDC37 CDC42 CDH1 CEL CES3 CES4A CFH CFHR1 CFI CFL1 CHI3L1 CHI3L2 CHID1 CHP1 CHRDL2 CIB1 CIDEA CLEC3B CLIC1 CLIC4 CLTC CLU CMPK1 CNDP2 CNP COCH COMT CORO1B CP CPVL CPZ CRABP1 CRABP2 CREG1 CRIP2 CRISPLD1 CRPPA CRYL1 CRYZ CSF1 CSN1S1 CSN2 CSN3 CSRP1 CST1 CST3 CST4 CTBS CTSB CTSC CTSD CTSH CTSS CTSZ CTTN CUTA CXCL17 CXCL2 CYB5A CYBRD1 CYP8B1 DAB2 DAG1 DAP DARS1 DBI DCD DCTN2 DCXR DDAH1 DDAH2 DDX3X DEFA3 DEFB1 DENR DHRS1 DNAJC3 DNPH1 DOCK11 DPM3 DPP3 DPP7 DPYSL2 DPYSL3 DSC1 DSC2 DSTN DYNC1H1 EEF1A1 EEF1B2 EEF1D EEF1E1 EEF1G EEF2 EFEMP1 EFNA1 EGF EIF1AY EIF2B3 EIF2S1 EIF2S3 EIF3A EIF3B EIF3C EIF3D EIF3E EIF3F EIF3I EIF3J EIF3K EIF3L EIF4A1 EIF4A2 EIF4B EIF4E EIF4H EIF5A EIF6 ELANE EML2 ENO1 ENOPH1 EPHA7 EPPK1 EPRS1 ERAP1 ERP29 ESD EZR F2 FABP3 FAM107B FAM20A FAM3B FAM3C FARSA FARSB FASN FAT2 FBP1 FBP2 FCGBP FDPS FGA FGB FGG FKBP3 FKBP4 FLNB FN1 FOLR2 FSTL1 FUCA1 FUT6 G6PD GALE GALK1 GALNT2 GANAB GAPDH GART GBA1 GBP2 GC GCLC GDI1 GDI2 GFPT1 GFUS GGT1 GLB1 GLIPR2 GLO1 GLOD4 GLRX GM2A GMDS GMPPA GMPPB GNAQ GNAS GNB1 GNB2 GNG12 GNS GOLM1 GPD1 GPI GPRC5B GPT GPX3 GPX4 GREM2 GRN GSN GSPT2 GSS GSTK1 GSTM3 GSTO1 GSTP1 H1-2 H1-5 H3-3B HAPLN3 HARS1 HBB HDC HDLBP HEBP1 HEBP2 HERC2 HEXB HINT1 HLA-B HLA-C HLA-DRB5 HMGB2 HNRNPK HP HPX HRG HSP90AA1 HSP90AB1 HSP90B1 HSPA1A HSPA4 HSPA5 HSPA6 HSPA8 HSPB1 HYOU1 IARS1 IDH2 IDI1 IFI30 IGF2R IGFBP2 IGL IGLL1 IGSF8 IL19 IPO5 ITIH1 ITIH2 ITIH4 JCHAIN KARS1 KIF5B KLK6 KLK8 KMT2C KPNB1 KRT13 KRT3 LALBA LAMP1 LAMP2 LAP3 LARS1 LASP1 LCN2 LCP1 LDHA LDHB LFNG LGALS3BP LGMN LMAN1 LPL LPO LRG1 LRRC26 LRRC59 LRRFIP1 LSR LSS LTA4H LTBP1 LTF LUM LY96 LYPLA1 LYZ MAN1A1 MAN2B1 MANBA MAP2K1 MAPK1 MATN2 MATN3 MCFD2 MDH1 MDH2 MELTF MFGE8 MGP MIF MMP7 MPO MPST MRC1 MSN MTAP MTHFD1 MTPN MUC1 MUC20 MUC4 MUC5B MVD MVK MVP MYH9 MYL6 MYO5C NACA NAGK NAGLU NAMPT NANS NAP1L1 NAP1L4 NAPRT NARS1 NCCRP1 NCR3LG1 NDRG1 NDRG2 NEDD8 NEU1 NHERF1 NIBAN2 NIT2 NME1 NMT1 NPC2 NPDC1 NPEPPS NPNT NRP1 NUCB1 NUCB2 NUTF2 OLA1 OLAH OLFM4 ORM1 ORM2 OS9 OSMR P4HB PA2G4 PABPC1 PAFAH1B1 PAFAH1B3 PAICS PARK7 PCBP1 PCBP2 PCSK6 PDCD4 PDCD6IP PDIA3 PDIA4 PDIA6 PDLIM5 PDXK PDZK1IP1 PEA15 PEBP1 PFKL PFN1 PGAM1 PGD PGK1 PGLYRP2 PGM1 PGM2 PGM3 PHGDH PI3 PIGR PIK3IP1 PIR PKM PLA2G3 PLIN2 PLIN3 PLOD1 PLPBP PLTP PNP PNPLA8 PODXL PON1 PPA1 PPIA PPIB PPIC PPP1R7 PPP2R1A PPT1 PRDX1 PRDX2 PRDX3 PRDX5 PRDX6 PRH1 PRKAR1A PRKAR2A PRKCSH PROM1 PRPS2 PRPSAP1 PRSS23 PRSS8 PRTN3 PSAP PSMA1 PSMA2 PSMA3 PSMA4 PSMA5 PSMA6 PSMA7 PSMB1 PSMB2 PSMB3 PSMB4 PSMB7 PSMC2 PSMC3 PSMC4 PSMC5 PSMC6 PSMD11 PSMD12 PSMD2 PSMD3 PSMD4 PSMD5 PSMD6 PSMD8 PSME1 PSME2 PTBP1 PTBP3 PTGES3 PTGR1 PTHLH PTPA PTPRF PYGB PYGL QDPR RAB10 RAB11A RAB18 RAB1A RAB1B RAB21 RAB2A RAB5B RAB5C RAB7A RAC1 RACK1 RAD23B RALA RALB RAN RANBP1 RAP1A RAP1B RARRES1 RARS1 RBP1 RBP4 RDX RHOA RNASE4 RNASET2 RNH1 RNPEP RPL10 RPL10A RPL11 RPL12 RPL13 RPL13A RPL14 RPL15 RPL17 RPL18 RPL18A RPL19 RPL21 RPL22 RPL23 RPL23A RPL24 RPL26 RPL27 RPL27A RPL28 RPL29 RPL3 RPL30 RPL31 RPL32 RPL34 RPL35 RPL35A RPL36 RPL37A RPL38 RPL4 RPL5 RPL6 RPL7 RPL7A RPL8 RPL9 RPLP0 RPLP1 RPLP2 RPS10 RPS11 RPS12 RPS13 RPS14 RPS15 RPS16 RPS17 RPS18 RPS19 RPS2 RPS20 RPS21 RPS24 RPS25 RPS26 RPS27 RPS27A RPS28 RPS29 RPS3 RPS3A RPS4X RPS5 RPS6 RPS7 RPS8 RPS9 RPSA RRAS RRBP1 RUFY4 S100A1 S100A11 S100A12 S100A16 S100A8 S100A9 S100P SAA1 SAA2 SAA2-SAA4 SAR1A SAR1B SCP2 SCPEP1 SDC2 SDC4 SDCBP SDF4 SEC22B SEC23B SEC61B SELENBP1 SELENOF SERBP1 SERPINA3 SERPINA4 SERPINA5 SERPINA6 SERPINB1 SERPINC1 SERPIND1 SERPINF1 SERPINF2 SERPING1 SFN SFRP1 SH3BGRL3 SHMT1 SHTN1 SIL1 SIRPB1 SLC34A2 SLC38A10 SLC3A2 SLC5A1 SLC6A14 SMPDL3B SNAP23 SND1 SOD1 SOD3 SOSTDC1 SPINT1 SPP1 SPR ST13 ST14 ST6GALNAC1 STAT3 STAT5A STC1 STIP1 STOM STX3 STXBP1 STXBP2 STXBP5 SULF2 SUMF2 SYNCRIP SYNE1 TAGLN2 TALDO1 TARS1 TBCA TC2N TCN1 TCP1 TF TGFBR3 TGM2 TGOLN2 THBS1 TIMP1 TIMP4 TKT TLN1 TLR2 TMEM263 TMSB10 TMSB4X TMT1A TNC TNFRSF11B TNFSF10 TNFSF13 TPI1 TPM1 TPM3 TPT1 TSKU TSPAN9 TSTD1 TTR TUBA1B TUBB TUBB4B TUBB6 TUBB8 TWF1 TWF2 TXN TXNDC17 TXNDC5 TXNL1 TXNRD1 UBA1 UBA5 UBE2D3 UBE2N UBE2V2 UCHL3 UFM1 UGP2 USP14 VARS1 VAT1 VCP VIM VPS29 VTA1 VTN VWA1 WARS1 WBP2 WDR1 WFDC2 WNK1 WWC2 XDH XPNPEP1 YARS1 YKT6 YWHAB YWHAE YWHAG YWHAH YWHAQ YWHAZ ZG16B

Column: Table_2.XLSX-Harbin-Gene_names
Caption: Click here for additional data file
Genes (814): A1BG A2M ABCG2 ABHD14B ABHD5 ABHD8 ABRACL ACACB ACAT2 ACE ACLY ACO1 ACSL1 ACSL3 ACSL4 ACSS2 ACTA1 ACTB ACTBL2 ACTG1 ACTN1 ACTN4 ACTR2 ACTR3 ADAM10 ADAM15 ADAM9 ADAMDEC1 ADGRG1 ADGRG6 AFM AGRN AGT AHCY AHCYL2 AHSG AIF1L AK1 AKR1A1 AKR1C1 AKR1C3 AKR7A2 ALB ALDH1A1 ALDH1A3 ALDH1L1 ALDH7A1 ALDH9A1 ALDOA AMBP ANG ANGPTL4 ANXA1 ANXA2 ANXA6 APLP2 APMAP APOA1 APOA2 APOA4 APOB APOD APOE APOF APOH APOM APP APRT ARF1 ARF4 ARF6 ARHGDIA ARL6IP5 ARPC2 ARPC3 ARPC4 ARRB1 ARSA ATIC ATOX1 ATP13A4 ATP2B2 ATP6AP1 ATRN AZGP1 B2M B4GALT1 B4GALT5 BLVRB BPNT1 BSG BTD BTF3L4 BTN1A1 C1QTNF1 C1QTNF5 C1RL C3 C4BPA C5 C6 C6orf15 C7 C8A C8B C8G C9 CA2 CAB39 CACNA2D1 CALB2 CALM2 CALML5 CALR CALU CANX CAP1 CAPG CAPRIN1 CAPZA1 CAPZB CAST CAT CBR1 CCL28 CCT2 CCT3 CCT4 CCT5 CCT6A CCT8 CD14 CD33 CD36 CD55 CD59 CD81 CD9 CDC42 CDH1 CEL CES3 CFH CFHR1 CFI CFL1 CHI3L1 CHI3L2 CHID1 CHMP6 CHP1 CHRDL2 CIB1 CIDEA CLEC3B CLIC1 CLIC4 CLN5 CLTC CLU CMPK1 CNDP2 CNP CNPY2 CNTFR COCH COL1A2 COL4A2 COL6A1 COPB1 COPG2 CORO1B CP CPQ CPVL CPZ CRABP1 CRABP2 CREG1 CRISPLD1 CRYAB CSF1 CSN1S1 CSN2 CSN3 CST3 CSTB CTBS CTSB CTSC CTSD CTSH CTSS CTSZ CUTA CXCL17 CXCL2 CYB5A CYBRD1 CYP8B1 DAG1 DARS1 DBI DCD DCXR DDAH1 DDX3X DEFA3 DEFB1 DHRS1 DNAJA1 DNAJC3 DNAJC5 DNPH1 DPM3 DPP3 DPP7 DPYSL2 DPYSL3 DSC1 DSC2 DSTN DYNC1H1 DYNC1I2 EDF1 EEF1B2 EEF1D EEF1G EEF2 EFEMP1 EFNA1 EGF EHD3 EHD4 EIF2S1 EIF2S3 EIF3A EIF3F EIF4A1 EIF4A2 EIF5A ENO1 EPHA7 EPRS1 ERAP1 ERLIN2 ERO1A ERP29 ERP44 ESD EZR F2 FABP3 FAM120A FAM20A FAM3B FAM3C FASN FAT2 FAU FBP1 FCGBP FDPS FGA FGB FGD1 FGG FKBP4 FLNB FMN2 FN1 FSTL1 FUCA1 FUT6 GALE GALM GALNT1 GALNT2 GALNT3 GANAB GAPDH GBA1 GC GDI2 GFPT1 GFUS GGT1 GGT6 GIPC1 GIPC2 GLB1 GLIPR2 GLOD4 GLRX GM2A GMDS GMPPA GMPPB GNA11 GNAQ GNAS GNB1 GNB2 GNB4 GNG12 GNS GOLGA6L10 GOLM1 GOLM2 GPI GPNMB GPRC5B GPRC5C GPT GPX3 GPX4 GREM2 GRN GSN GSS GSTK1 H3-3B H4C9 HAND2 HAPLN3 HBB HDC HEBP1 HEXB HINT1 HINT3 HLA-B HLA-C HLA-DPA1 HLA-DPB1 HLA-DRB1 HLA-DRB4 HNRNPK HP HPX HSP90AA1 HSP90AB1 HSP90B1 HSPA13 HSPA5 HSPA6 HSPA8 HSPB1 HTATIP2 HYOU1 ICAM1 IGF2R IGFBP2 IGL IGLL1 IGLL5 IGSF8 IL19 ISLR ISOC1 IST1 ITIH1 ITIH2 ITIH3 ITIH4 ITM2B JCHAIN KATNAL2 KLK6 KLK8 KRT13 LALBA LAMP1 LAMP2 LASP1 LCN2 LCP1 LDHB LEFTY2 LFNG LGALS3 LGALS3BP LGMN LHFPL2 LIPE LMAN1 LNX2 LOC102723407 LPL LPO LRATD2 LRG1 LRRC26 LRRC59 LSR LSS LTBP1 LTF LUM LY96 LYN LYPLA1 LYPLA2 LYZ MAN1A1 MAN2A1 MAN2B1 MANF MAP2K2 MARCKS MARCKSL1 MATN2 MATN3 MCFD2 MDH1 MELTF METAP2 MFGE8 MGAT1 MGP MIF MPST MRC1 MSN MSRA MUC1 MUC15 MUC20 MUC4 MUC5B MYH11 MYH9 MYL6 MYO5C MYO6 MYOF NACA NAGK NAGLU NAMPT NANS NAP1L1 NAPA NCR3LG1 NDRG1 NDRG2 NEDD8 NEU1 NHERF1 NIBAN2 NME1-NME2 NME3 NMT1 NPC2 NPDC1 NPNT NRP1 NSDHL NTN4 NUCB1 NUCB2 OLAH OLFM4 ORM1 ORM2 OS9 OSMR P4HB PABPC1 PACSIN3 PADI2 PARK7 PCBP1 PCMT1 PCOLCE2 PCSK6 PDCD6IP PDIA3 PDIA4 PDIA6 PDXK PDZK1IP1 PEBP1 PEDS1-UBE2V1 PFKL PFN1 PGAM1 PGD PGK1 PGLYRP2 PGM1 PGM2 PGM3 PHGDH PI3 PIGR PIK3IP1 PIKFYVE PITPNB PKM PLA2G3 PLAUR PLIN2 PLIN3 PLOD1 PLTP PODXL PON1 PPA1 PPIA PPIB PPIC PPP1R21 PPP1R7 PPP2R1A PPT1 PRADC1 PRDX1 PRDX2 PRDX5 PRDX6 PRKAR1A PRKCSH PROM1 PROM2 PROS1 PRPS2 PRSS22 PRSS23 PRSS8 PSAP PSMA1 PSMA2 PSMA3 PSMA5 PSMA6 PSMA7 PSMB1 PSMB2 PSMB4 PSMB8 PSMD12 PSMD2 PSMD6 PSME1 PSME2 PTBP1 PTGR1 PTHLH PTP4A2 PTPRF PYGB RAB10 RAB11B RAB14 RAB18 RAB1A RAB1B RAB25 RAB2A RAB35 RAB5A RAB5B RAB5C RAB6A RAB7A RAB8A RAC1 RACK1 RAD23B RALB RAN RAP1A RAP1B RARRES1 RARS1 RB1 RBP1 RBP4 RDX RHOA RNASE2 RNASE4 RNASET2 RNF216 RNH1 RNPEP RPL10 RPL10A RPL11 RPL12 RPL13 RPL13A RPL14 RPL15 RPL17 RPL18 RPL18A RPL19 RPL21 RPL22 RPL23 RPL23A RPL24 RPL26 RPL27 RPL27A RPL28 RPL29 RPL3 RPL31 RPL35 RPL36 RPL37A RPL4 RPL5 RPL6 RPL7 RPL7A RPL8 RPL9 RPLP0 RPLP1 RPLP2 RPN1 RPS10 RPS11 RPS12 RPS13 RPS14 RPS15 RPS16 RPS17 RPS18 RPS19 RPS2 RPS20 RPS21 RPS24 RPS25 RPS26 RPS27 RPS28 RPS29 RPS3 RPS3A RPS4X RPS5 RPS6 RPS7 RPS8 RPS9 RPSA RRAS RRBP1 RTN4 RUFY4 S100A1 S100A11 S100A14 S100A16 S100A9 S1PR1 SAA1 SAA2 SAA2-SAA4 SAR1A SAR1B SCARB1 SCP2 SCPEP1 SDC2 SDC4 SDCBP SDF4 SEC13 SELENBP1 SELENOP SEMA4B SEMA6A SERBP1 SERPINA3 SERPINA4 SERPINA6 SERPINC1 SERPIND1 SERPINF1 SERPINF2 SERPING1 SFN SFRP1 SH3BGRL3 SHMT1 SIL1 SIRPB1 SKIC8 SLC16A1 SLC34A2 SLC38A10 SLC3A2 SLC5A1 SLC6A14 SMIM1 SMPDL3A SMPDL3B SMS SNAP23 SND1 SOD1 SOD3 SORT1 SOSTDC1 SPARCL1 SPINT1 SPINT2 SPP1 SPPL2A SSH2 SSR1 ST13 ST14 ST6GALNAC1 STAU1 STC1 STEAP4 STIP1 STOM STX3 STXBP1 STXBP2 SULF2 SUMF2 SYNCRIP TACSTD2 TAGLN2 TARS1 TBCA TC2N TCN1 TCP1 TF TGFBR3 TGOLN2 THBS1 TIMP1 TIMP4 TKFC TKT TLR2 TM9SF2 TMBIM1 TMC5 TMED10 TMEM263 TMSB10 TMSB4X TMT1A TNC TNFRSF11B TNFSF10 TNFSF13 TOMM22 TOR2A TPI1 TPM1 TPM3 TPM4 TPP1 TPT1 TSKU TSPAN6 TSPAN9 TSR3 TTR TUBA1C TUBB TUBB4B TWF2 TXN TXNDC12 TXNDC5 TXNRD1 UBA1 UBA5 UBB UBE2L3 UBE2N UFC1 UFM1 UGP2 USO1 USP14 VAPA VAT1 VCL VCP VEGFA VPS4B VTN VWA1 WARS1 WDR1 WFDC2 XDH XYLT1 YBX1 YKT6 YWHAB YWHAE YWHAG YWHAH YWHAQ YWHAZ ZG16B

Column: Table_1.XLSX-Table_2-Supplementary_Table_2_Significantly_expressed_proteins_across_the_cities_based_on_proteins_intensities_IBAQ_value_based_on_Benjamini-Hochberg_test
Caption: Jinhua, Zhengzhou, and Harbin, respectively. The list of identified proteins can be seen in **Supplementary Table 1**  Click here for additional data file
Genes (177): A1BG A2M ABCG2 AGT AHSG AKR1A1 AKR7A2 ALDH9A1 ALDOA AMBP ANGPTL4 APOA1 APOA2 APOA4 APOB APOD APOE APOH ARHGDIA AZGP1 B2M B4GALT1 BTN1A1 C3 C4A C7 C9 CA6 CALR CCL28 CD14 CD36 CD59 CD81 CD9 CDC42 CEL CFB CFH CFI CFL1 CHI3L1 CHRDL2 CIDEA CLIC1 CLU CNDP2 CP CPQ CRABP2 CREG1 CSN1S1 CSN2 CSN3 CST3 CTSB CTSC CTSD CTSS DCD DDAH1 DDR1 DPM3 DSTN ENO1 F2 FABP3 FAM3B FAM3C FGA FGB FGG FOLR1 FSTL1 FUCA1 GANAB GC GDI2 GLIPR2 GNG12 GNS GPRC5B GPX3 GRN HAPLN3 HLA-A HPX HSP90B1 HSPA5 HSPA8 IDH1 IGFBP2 IGLL1 IL19 ITIH1 ITIH4 KLK6 KNG1 LDHB LGALS3BP LPL LPO LRG1 LRRC26 LTF LYZ MARCKS MATN3 MFGE8 MRC1 MUC1 MUC4 NAMPT NHERF1 NPC2 NUCB1 ORM1 ORM2 P4HB PEBP1 PGK1 PGM1 PIGR PIK3IP1 PIP PLG PLIN2 PLIN3 PON1 PPIA PPIB PPIC PRDX6 PRSS8 PSAP PTHLH QSOX1 RAB18 RAB1A RAB7A RNASE4 SAA4 SAR1A SCPEP1 SDCBP SDF4 SELENBP1 SERPINA1 SERPINC1 SERPINF1 SERPINF2 SERPING1 SIL1 SMPDL3B SOSTDC1 SPP1 STOM STXBP2 TCN1 TF TIMP1 TMSB10 TNC TNFRSF11B TNFSF10 TNFSF13 TPI1 TTR VTN VWA1 WARS1 XDH YWHAB YWHAE YWHAG YWHAZ ZG16B
